Paper: PMC5610241
Source: Rummagene, which extracts columns of genes from supplementary tables. Genes are given as human symbols even where the study used another organism, and not in the table's order.

Column: 41467_2017_377_MOESM2_ESM.xlsx-Supplementary_Data_2-Unnamed_15
Caption: in their heteroplasmy fraction (∆HF) between purity-adjusted tumor and paired-normal samples of at least 0.**2**  Supplementary Data 2
Genes (17): C2, MT-ATP6, MT-ATP8, MT-ND1, MT-ND2, MT-ND3, MT-ND4, MT-ND4L, MT-ND5, MT-ND6, NR4A2, TF, TG, TH, TKT, TNFSF10, TNFSF15
